Paper: PMC10043027
Gene lists read by software from the paper's tables and supplementary files (Rummagene). Names were converted to human gene symbols, whatever the organism studied; row order is not kept.

Column: 41467_2023_37419_MOESM4_ESM.xlsx-Figure6a-Unnamed_1
Genes (6): IL18, CCL3, IL2, CXCL11, CCL8, IL15
